Gene lists read by software from the paper's tables and supplementary files (Rummagene). Names were converted to human gene symbols, whatever the organism studied; row order is not kept.

Genes (7): CD34, CSPG4, ITGB1, MCAM, PECAM1, PEG3, PTPRC
Column: fcvm-09-845070.nxml--Unnamed_2

Paper: PMC8866648
